Paper: PMC6914791
Gene lists read by software from the paper's tables and supplementary files (Rummagene). Names were converted to human gene symbols, whatever the organism studied; row order is not kept.

Column: 41467_2019_13480_MOESM3_ESM.xlsx-ST2_-_97_top_regions-Unnamed_8
Caption: a Association evidence (log**1**)  Supplementary Data 1
Genes (77): ABO, ADAMTS13, ADGRG5, AJAP1, ANKH, ANKRD30B, ANTXR1, ANXA10, AP2B1, ARHGAP25, ARL14, ATP2B4, AVEN, CBFA2T3, CDH13, CDIN1, CLEC2A, CNTNAP2, CRBN, CSMD1, DIP2C, DNAH5, DNAJC17, DNASE1, DOCK9, DYRK2, EDIL3, EPHA7, EXOC6B, EYS, FREM3, GFRA1, GNAI1, HBB, HLA-C, IARS1, IL12RB1, KCNE4, KDM2A, LMNTD1, LRP1B, LRRTM4, MAML3, MNS1, MOG, MRPS26, MVB12B, NDUFA8, NKAIN2, NRG1, NUGGC, OR4N5, OR5H15, PCDH15, PDK3, PIGZ, PLEKHG1, PRDM9, RBFOX1, S1PR3, SDC4, SEMA5A, SGCZ, SIL1, SLC1A3, SMPDL3A, SMTNL2, SMYD3, SOX5, ST8SIA4, STAU2, STX1A, TENM4, TNFAIP3, TRIM36, VAC14, ZNF521

Column: 41467_2019_13480_MOESM6_ESM.xlsx-ST4_-_annotations-Genes_and_function
Caption: state28–30 and transcriptional activity29,31,32 across cell types, status as an expression quantitative trait loci (eQTL)32–3**4**  Supplementary Data 4
Genes (78): ABO, AJAP1, ANKH, ANKRD30B, ANTXR1, AP2B1, ATP2B4, AVEN, BICD2, CBFA2T3, CCHCR1, CDH13, CENPP, CLEC2A, CNTNAP2, CSMD1, CTNNA1, DIP2C, DNAJC17, DNASE1, DOCK9, EDIL3, EXOC6B, EYS, FREM3, GABBR1, GFRA1, GRK2, GYPA, GYPE, HBB, HLA-B, HLA-C, HLA-DRB5, HYDIN, IARS1, IL12RB1, IPPK, KDM2A, LRP1B, MAML3, MAST3, MICA, MICB, MLXIPL, MMP28, MORN5, MVB12B, NDUFA8, NKAIN2, NOL8, NRG1, NUGGC, OR4N5, PCDH15, PCDHB10, PIGZ, PLEKHG1, POU5F1, PSORS1C1, SDC4, SEMA5A, SGCZ, SIL1, SMARCA5, SMPDL3A, SMTNL2, SMYD3, SOX5, STAU2, STX1A, TENM4, TIPARP, TNF, TRAP1, TSBP1, UBE2W, VAC14
